Paper: PMC13683775
Gene lists read by software from the paper's tables and supplementary files (Rummagene). Names were converted to human gene symbols, whatever the organism studied; row order is not kept.

Column: Table1.docx-0-Target
Genes (6): ELANE, CD163, CD68, CD34, CD8A, CD177
